Source: Rummagene, which extracts columns of genes from supplementary tables. Genes are given as human symbols even where the study used another organism, and not in the table's order.

Genes (15): MYD88, MMP2, TNFSF11, MMP9, ICAM1, RIPK1, GAPDH, BLNK, MMP10, MMP3, TNF, TRAF1, MMP27, CARD14, TLR4
Column: ad-15-3-1344.nxml-Table_1-Gene_name

Paper: PMC11081152
